Paper: PMC10265681
Source: Rummagene, which extracts columns of genes from supplementary tables. Genes are given as human symbols even where the study used another organism, and not in the table's order.

Column: fphar-14-1208495.nxml--Name; fphar-14-1208495.pdf-0-Name
Caption: a ligand-containing crystal complex structure. Binding energy data for these targets is displayed in **Table 2**  Molecular docking results of Icaritin with core targetsSRCPIK3R1CTNNB1FYNRAC1EGFRLCKABL1PTPN1
Genes (10): CTNNB1, SRC, ABL1, EGFR, RAC1, FYN, CTNNA1, PIK3R1, PTPN1, LCK

Column: fphar-14-1208495.nxml--Target; fphar-14-1208495.pdf-1-Target
Genes (9): EGFR, SRC, ABL1, LCK, PIK3R1, FYN, RAC1, CTNNB1, PTPN1
